Paper: PMC7063821 (part 2 of 4)
Source: Rummagene, which extracts columns of genes from supplementary tables. Genes are given as human symbols even where the study used another organism, and not in the table's order.

Column: 13059_2020_1960_MOESM7_ESM.xlsx-MatchedvsControl_RNA-seq-Unnamed_5
Genes (1353): CEP152, ADGRB2, CRTC2, ZBTB33, WWTR1, NDN, STAT3, CCDC18, XRN2, PPDPF, QTMAN, TRIM21, STRN3, ST3GAL3, NEURL1, PI15, LAMC1, RTL5, GSPT1, MFSD12, ANKRD12, MYOF, NRXN2, SLC22A17, TBL3, ASCC3, CALCOCO2, VPS4A, KLHL3, PRRC2A, SCYL2, XPOT, PIK3CA, MAML2, PPP1R18, MFN2, CDC42EP1, TAB2, CX3CL1, PAQR4, CSNK1G3, GIMAP4, SYT5, BACE2, TMUB2, CCDC186, TEX261, RNH1, IL1RAPL1, FA2H, NFIL3, USP51, CD74, STK38, PTBP3, TNKS2, KIAA0040, SLC22A15, PLOD2, NMNAT2, TUBA1A, KCNH3, TMEM144, CTNNB1, RNF112, RREB1, LDLR, MT2A, IKZF1, R3HCC1, PYGO2, BAZ1A, PIANP, LAPTM5, WASHC2C, OBSL1, BBS9, TCIRG1, CFI, SUZ12, ELOVL5, POLQ, SMARCA1, MOB3B, MYO9A, E4F1, SCLT1, KLHL25, TTC39A, SSNA1, TSPYL5, ADTRP, CALY, ANKRD24, NEMF, BTD, CD302, ZNF41, MAP3K11, HMGN2, FAM163B, NCAPH2, RNF215, LDOC1, SIX4, RHOQ, ATAD2, EMC1, MTRF1, ZFYVE27, LTBR, EFR3B, TMEM59, ZNF428, USP8, MSRA, RASAL1, PLEKHA5, CSGALNACT2, LARP1B, CCBE1, PPTC7, TFAM, MT-ATP6, TSPYL4, ZNF550, TGFBR1, PES1, SLFN11, MNDA, ASMTL, SRSF4, TBC1D15, MACF1, PPP1R3B, SREK1, DDX46, HAP1, ACTR10, CDK2, RSRC2, IFITM2, FEZ1, NAP1L1, MANEAL, CD82, MS4A6A, LYAR, PXDC1, KIAA1586, LIN7C, CCKBR, GDI1, FAM131B, COL9A2, PCBP4, GRINA, MBNL1, MED14, KBTBD11, DNAJC30, CEP63, TECPR1, DNAJC13, MAP2K7, NR2F2, PHTF2, BABAM1, H3-3B, USP45, GPR22, CCDC69, RBM10, EOLA2, CERS1, FMC1-LUC7L2, ITPKB, OPRL1, TTC33, MOG, GPR37L1, LTV1, SEMA3B, SDCBP, WSCD2, RAB40C, CRTC1, CEMIP2, APC, SRGN, PNISR, CPNE6, EVI5L, METTL25, TMEM86B, TSFM, ZNF488, MED24, GPS1, TRIM67, DDX5, CHUK, MBD2, CHMP6, NT5DC2, INF2, TRPC4, CHCHD2, DOK3, CIT, DCTPP1, LYN, ARHGEF9, RNASE1, NIN, DNAJC6, OXNAD1, LLGL1, DZIP1, NCAM1, MAP1LC3A, TRAPPC9, FBXO5, OSBP2, EEFSEC, SLC25A22, PLEKHH1, ZNF536, CLVS2, NFATC4, NOP14, TIMM17B, APOL1, CUEDC1, AIDA, PTGR1, PIGZ, ZBTB41, ZDHHC8, JAKMIP2, N4BP3, RBM42, LIMS1, TRIP10, COPZ1, MYD88, ARHGAP18, SLC43A3, TTI1, ROGDI, GJB1, PLBD2, RAB4B, CTSS, NFE2L2, CLSPN, JAK2, KCTD12, SIRT6, NECTIN1, PGAP2, LARP7, MEIS1, TRIM5, MORN4, EXTL1, CFAP410, TRIB2, RBMS1, SLC2A4RG, APLN, IFIH1, RXRB, TAF3, FANCI, KCNIP3, ATG7, EXOC2, TFPI, SHISA7, PUF60, DTX4, CLASP2, TOMM40, SLA, MORC3, DNAJC8, ERCC3, CASP7, PPP1R14C, MAL, SLC6A7, B2M, TMEM63A, STX2, PYCR2, KLHL7, MTMR7, DMTN, LPIN1, NFIX, TMEM25, KATNB1, KCTD9, EXT2, TPPP3, SEZ6L2, AATF, DNAJB4, HELB, ASPA, CDIPT, TBC1D14, SPRYD4, PARP9, CCDC39, FCGR2A, RNF121, RBM26, XPO5, ARSK, AMDHD2, CHADL, IVD, DDAH2, TAF12, NABP1, TGFB2, ACSS3, MT1M, SNRNP48, SAE1, F13A1, PFKL, INTS1, FKTN, HLA-B, APBB3, MANBA, ZEB1, PSKH1, ATP10B, RALGPS2, CCAR2, FCGBP, DCTN3, GNG5, CCDC184, EEIG1, FRMD6, NUTF2, MEF2D, POLR2F, PCIF1, SH3GLB2, SLAIN2, EPHA7, KIF17, ELAPOR2, DRAM1, PIK3AP1, HERC5, RCOR1, KIF5B, RPAP2, LPAR6, ABCB8, MYOM2, PPP1R3F, ARPC4, ELK3, CCNG1, KLF13, ZNF596, SUMF1, NHP2, KCNJ4, SAMD4A, TMX1, RAB13, ACTR1B, NEFH, NCALD, SHLD2, ARHGAP1, EYA4, SOS1, MALT1, ZNF687, TBK1, ROM1, CORO1A, RAI1, SPRYD3, MPP2, ATG9A, PHF3, GTF2H3, AKAP9, RHBDD2, POMGNT1, GPR37, STOML1, PPP1R1A, SH2B1, ZBTB22, NBR1, TMPO, RPS24, GRM3, CEP57L1, PRPF38B, TMEM170B, SMIM7, DDR2, POLR3G, LRRFIP1, DTX3L, SYT11, ATP10D, PLP1, IRGQ, SLC39A14, PRR18, MITD1, MELTF, SMTN, ACTN1, POMK, ARHGAP33, SYNGR1, COL4A5, VAMP2, NLRC5, PIK3R3, JMJD4, CELSR2, ASTN2, EHMT2, KIAA1191, SAFB2, LYSMD3, TMEM38A, SOX10, DCUN1D3, COL27A1, TRMT2A, IL17RB, PHF6, ARFGEF3, TLR1, LACTB, GCDH, NCOA1, LDB1, ENPP2, RNF149, CYTH4, TNC, CAPS2, SEMA4D, GTF3C6, SPAG1, NKX2-2, ADAM9, CCDC62, CKAP2, RPS3A, SETDB2, SCARB2, ZDHHC2, MARVELD1, ABHD13, KRT222, C21orf91, KLHL26, CIRBP, FXYD7, FXYD6, NPTXR, ELOVL1, RAP1B, SLC11A1, SCRIB, IRF2BP1, POM121, ENDOV, MAP2K2, SMURF1, TNFRSF10B, GKAP1, NUPR1, CASP8AP2, NPDC1, ABCA2, NCKAP1L, PCDH1, STK24, SP100, TMEM240, CNTN2, DOCK2, HID1, STX1A, B9D1, CMPK1, NQO1, PSAP, MIS18BP1, RPL26, MOB1A, MT1F, NEK7, LCA5, RUNX1, C1QB, PRR12, SDCCAG8, HSBP1L1, TCTA, RAB29, RFT1, NUP155, MMP14, EXT1, AFF3, TMED7, LMTK1, DNAJC1, ATP6AP1, KLHL29, OSMR, KNSTRN, RSPO3, PNRC2, RTL8C, SLC30A3, FLI1, C3, RAB5B, NIBAN1, CDC42EP2, NOL4L, TYRO3, TMEM9, JAK1, PPM1H, PYGL, CHEK1, C1QTNF4, TAOK2, ERBB3, SAMHD1, HLA-E, PSEN1, ZFAND6, PSMB5, PRRC2C, DEK, RPS6KL1, ABI2, PLPP1, CACNB1, PABPC1, PHF20L1, CD58, DCAF7, THAP7, PPP1CC, DAB2, CCDC146, ARMC10, SEMA3F, ZBTB3, FTO, TRIM32, CCDC22, SLC9A8, CDYL, HK2, ARHGEF2, HEXA, KAT7, FOLH1, PSMB8, PEX16, ZNF574, OTUD5, RESF1, TUBGCP6, FAM124A, GABPA, FGF2, POLR1D, BCL7A, DUSP10, PPP1R14A, PGGT1B, GPNMB, CWC25, SNRNP27, CTSZ, ALKBH7, GGA2, LETMD1, SECISBP2L, DUSP4, TLN2, DYNC2I1, DIPK1C, KTN1, GCLM, N4BP2L2, NFATC2, INTS5, SMARCD1, BCL2L13, THOC2, PHF21A, LBR, ZNF487, DCUN1D1, ITGB1, PPP2R1A, MYCN, SWAP70, GPR4, VPS51, FAM174C, ST6GAL2, PCNT, THRA, PER2, YES1, CSPP1, SESN1, FAM53B, COPS2, SOAT1, PLAUR, ETFRF1, DNAJC12, PTGES2, CIBAR1, MYL12A, DCLRE1C, USP15, MIEF2, CNTLN, RB1, VASP, GAMT, LYPLA1, EPB41L4A, COPE, SEZ6, CNNM4, GPR63, TMEM259, GNAI3, SOX8, ATP13A1, TMEM179, CARNS1, PLD3, SLC75A1, CCDC82, TMOD3, DOCK11, BCL6, LPP, VGF, DPP7, EIF4E1B, ATXN1L, TPT1, CASP4, HIF1A, ZC3H4, GBP2, SRD5A3, H4C3, KCNE4, HMBOX1, HILPDA, SLC30A1, NOP9, ZFP36L1, KPNA6, PPP2R2B, NIT1, STAB1, PDE3B, RIGI, DUSP7, SLC1A6, RFLNB, AMOTL2, VPS37A, CASP6, IRF1, OLIG2, FKBP14, USP30, ACOT2, B3GALT5, GABRE, ELF2, CCDC6, RNF44, TRIM28, KIRREL3, CEP126, ZNF208, MRPL41, CREBRF, HECTD3, BACE1, ZNF544, PGM2, ZNF143, EMD, SNX17, MDM2, BLCAP, ZRSR2, IFITM3, CAMKV, TRIM66, CYP7B1, SYT12, CEP112, TNFSF13B, ZNF691, TLL2, ZNF675, RNF217, TMEM67, GTF3C2, ABCA10, TGFBR2, COPS7B, TRAPPC4, ZNF519, ZBTB11, KIF22, MIER1, ANAPC2, SGTA, XAB2, LAMB2, TSPAN15, IFNAR1, ESCO1, TPRA1, YBX1, PGAP3, CRMP1, SLC50A1, ZBTB1, ZNF680, CD163L1, FYB1, FHIP1B, PLSCR1, DDOST, MTCL2, CNOT4, ZNF28, MTRF1L, SLCO1A2, TFEC, SCCPDH, SPP1, FAAP100, FAM222A, BMP2K, TRMT61A, DDX52, SPSB3, LMNB1, CD2AP, AJM1, COL9A3, SLC8A2, INPP5D, RBM17, LMO2, SLC36A4, SLC27A1, GATAD2B, TLK1, WNT5A, PI4KB, ARHGAP42, LINGO1, LGALS9, GNB5, CD38, ZNF316, DCAKD, IFT52, ARL5A, BIN1, VPS13A, RAB8B, PEG3, WDR77, ANTXR2, OVCH1, ZNF512B, MOGS, SERINC5, SIK3, ANXA5, SNX30, CLIC1, STK10, TMEM231, NENF, FLNC, NTAN1, CHST11, ASTN1, TGFA, ARK2C, TMEM235, LCP2, CHPF, PPFIA1, ABCG1, CBR1, ATOX1, JHY, ATRN, CNP, G3BP1, ABCC9, NDUFV1, MRPS12, PAG1, LRFN4, CYBB, TMEM186, PCNP, ITFG1, TNFRSF1B, CAND2, DNAAF9, EXOSC5, GALNT3, FAM111A, SLMAP, CDC7, RTN4R, TFDP2, LRFN2, H1-0, TENM3, PLLP, SRSF11, RNF152, TRIM38, ANGPT2, TOR1AIP2, PRCP, MTHFD2, PTGDS, TNIP2, PLA2G6, KIFC2, MAG, TMEM59L, NUAK1, DNAL4, CCDC91, POLR2C, EVI5, RAP1GDS1, ZNF517, IL10RA, NEURL4, MMP17, FECH, EEA1, ERI3, NIPBL, ESF1, TNPO2, HMCES, EMC10, PHACTR2, TGIF2, POLR2G, TRAM1, FNDC5, ARHGAP12, GPAA1, YPEL5, FAM13A, ROCK1, CNN3, PPL, NGLY1, FIS1, PMM1, DNAJC2, GALNT17, BNIP2, PPOX, D2HGDH, MECOM, NACAD, PCMTD1, PRRC2B, NOTCH4, CENPF, USP19, GLDN, GAS7, EXTL3, AFF1, XKR9, CCDC126, UIMC1, DMWD, RNF123, TMEM263, ARF3, CERCAM, PTPN2, PIK3CG, NICN1, PAPOLG, PIP4P1, ANGPTL4, MT-ATP8, ZC3H14, BACH1, MAST3, MAP3K8, EFNB3, VWA5B2, MAP6D1, SLC31A2, ITPR2, SLC2A5, NAGA, APH1A, DDB1, CTSC, TTLL5, ECT2, PCDHGC4, HCK, COL24A1, HMGN3, FGF5, HNRNPL, SNAP23, EMSY, LZTS1, MINDY2, DENND4C, SPIRE1, ARHGDIG, DDIT4L, DNA2, MT-CO2, GNG11, YTHDF1, NSMAF, ANO6, RPGR, FCGR3A, ITGAV, PPP4R2, HR, ARHGAP29, TMEM222, PTPN12, KDM1B, WDR19, TRIM22, KANSL1L, ADAMTS8, LCP1, MEGF8, ZNF236, ARHGAP23, CCAR1, ZNF496, NIPAL3, LARP4, ASPH, NAA16, CALD1, RTL6, ZMYND11, TMED5, PERP, HDAC5, ARFGAP1, PKN2, DERA, LEF1, RPS29, IQGAP1, MPP7, MZT2A, RNF5, TJAP1, HDAC11, HHIP, CTSF, RUSC2, CLIP1, GTPBP1, TNFRSF1A, EPB41, CD163, SPRN, HIP1R, NEB, TAPBP, ERF, COL11A1, TMEM8B, NEXN, SARM1, PEX14, ZNF189, ZNF839, RYK, HCLS1, CHD2, FEM1C, DAAM2, ZXDC, EIF5B, DALRD3, DGCR2, AKAP12, COL21A1, IFT27, USP5, HGF, VMA22, MCRS1, SLC24A1, FLRT1, MAFF, RGP1, ITPRIPL2, ESS2, BMPR1A, PNMA8B, FSD1L, CFAP20, GRM2, ERCC5, PPP1R12A, RPS27L, MAN1C1, ENPP6, LANCL2, NUP210, NUDCD3, ARF5, CRY2, UBA3, SF1, SEMA4C, LSM7, APBB1, PNRC1, CINP, CYFIP1, PDE4B, MGRN1, LYPLAL1, HEBP2, ZNF571, FER, C2CD2L, LHFPL2, GORASP1, BBS4, DNAJC3, RP2, TWF1, ZNF69, PDE4DIP, CARD6, H4C5, SLTM, NNAT, NCSTN, ATP6V0B, MFHAS1, KDM5C, PSMD3, DNAJC18, PDS5A, KHDRBS1, FAM89A, CD14, ADCK2, ARFGAP2, SMC5, UBXN4, ZDHHC24, RASSF3, TAP1, TMEM128, COL5A2, MLLT3, TIMM9, EFS, USP22, TMEM151A, SLC35D1, ZNRF2, PRKD3, FN1, COA1, CPVL, SH3GLB1, PEF1, TNK2, MT1G, CHRM1, TMEM42, ADIRF, SNTB2, SEC14L5, AKAP13, HACL2, RPAP3, NOVA2, USP11, ITGA8, GGT7, PMP2, KPNA5, BCAR1, CEP70, SNORC, PLXNB3, ZSCAN18, SCAP, WIPF3, DGUOK, ADGRL4, LRTM2, HPSE, DTD2, ANKRD62, CHI3L1, CNKSR1, GBP1, PALLD, ARHGEF6, CACTIN, EZR, AGPAT1, MAPT, SORCS2, SDHC, ARPC1B, SCAF1, ENAH, MAPKAPK2, SENP6, GSTO2, PFAS, DTNA, DBI, DBF4, MRFAP1, CFAP44, ATXN7L3B, STK3, APLP1, SLC35C1, LDLRAD3, DNAJC5, LIPA, PTPN5, TNPO1, SCN3B, C1orf159, CDIP1, CAPRIN2, FLT1, ZNF653, SHPRH, CTNNAL1, HNRNPF, PARP14, ARVCF, DSE, PRXL2C, ITGA11, IL1R1, SPICE1, S100A6, B3GAT3, COQ4, ADAMTS6, IFI16, SP140L, S1PR3, EPHB6, TOM1L2, CAPN2, SEMA6A, ITPRID2, ZCCHC7, TBCC, MLKL, P4HTM, NOTCH1, ZFC3H1, PRPF39, GOLGA4, RIMS3, USP25, COPB2, ADAMTS9, BLOC1S5, HTR2C, RAB36, PCDHAC2, PDK1, PIGO, FAM241B, TECPR2, TTYH1, TMTC1, ANKRD26, CREB5, ANXA1, RELL1, OMA1, CACNA1G, FKBP8, ANTKMT, LGALS8, SRCIN1, IGSF8, CAST, SGK2, TMED4, MYO1F, EIF3J, LPCAT2, TGFB1, CMTM6, BICRA, SCAND1, ITGB2, CD63, CALCRL, PTPRC, HSPBP1, MIB1, MICOS13, ZDHHC9, ARHGDIB, GUCY1A2, SCAMP5, HECW2, ST6GALNAC3, AP2M1, CD59, RNF180, CDC73, GANAB, CEBPB, ITGA6, PROS1, NEFM, HIPK3, RHOBTB2, LRRC47, CCDC7, NGEF, TMEM94, NPEPPS, KCNF1, UBE2W, TMEM121B, RASSF8, NFAT5, BTG1, PRP4K, LRCH1, GPR162, SACS, DBNDD2, IPO13, NOC2L, ENTPD6, FHDC1, SKIL, SNX33, MYCT1, IKBIP, SERPINB1, STOM, MYRF, GBA1, XRN1, NUDT16L1, SRPK1, FUT8, FCHO2, PLEKHG3, IMPA1, RMDN3, MARCKSL1, ATAT1, FAM131A, RAB27A, SVOP, PIGQ, ETNK1, MAP1S, ZC3HAV1, DOK4, CPSF2, KCNH2, PAAF1, DHX30, ACAP3, ZNF282, ANKRD49, KCTD13, PCDHGC5, ANKMY1, SLC39A13, BORCS5, ZNF92, SLC38A6, ATG13, UBE2E3, IDE, LURAP1, SOCS4, CBX7, ADAM32, OPALIN

Column: 13059_2020_1960_MOESM7_ESM.xlsx-UnmatchedvsControl_RNA-seq-Additional_file_7_Transcript_level_changes_in_the_PD_hemisphere_matched_or_unmatched_to_side_of_symptom_predominance
Genes (770): AKAP13, HLA-C, BIRC3, NAMPT, ITGA8, ZNF496, ARPIN, SLC25A46, SLC2A5, DAB2, LHFPL2, SECISBP2L, SLC48A1, SEC14L5, TLR6, IFNGR1, TNPO1, HSPB1, ACAN, RAD23B, BAZ1A, WWC1, RGP1, KRT222, SEMA6A, SNRNP27, RAB3IL1, SALL2, TTC33, SLC27A1, FUT8, COLGALT1, PCNT, HK2, ZNF536, GBP2, GRAMD1A, CHI3L1, NBR1, MARCKSL1, TNFRSF1A, LRRFIP1, USP45, TRIP10, MYC, BCL6, FBXO15, NFKBIZ, MLC1, EFR3B, JAK3, ALPK1, GPRIN3, STRIP1, PLSCR1, IL16, ELK3, RRP7A, NUDCD1, HELB, EMB, GIMAP4, PPP1R3B, VAV1, YTHDF1, MYO9A, CSGALNACT2, TRIM38, SGPP2, FYB1, MMD2, PXN, CADPS2, TGFB1, HLA-DPA1, ZNF517, CMTM3, WNT5A, SLC25A19, REL, CD74, SNORC, NANP, MICU3, PIK3AP1, FNDC5, TAP1, CAST, PLEKHG3, TAF1D, DRAM1, PSEN1, SMTN, MALT1, AIMP1, SNAP23, ADAM9, CHADL, VPS13D, PGD, HLA-DRB1, TMEM209, POLR2G, SCARF1, IL6R, CHST15, GUCY1A2, SHISA7, MOB1A, CUEDC1, F13A1, GNG5, JMJD4, DTX3L, TENT4B, CALU, RIN3, HNRNPLL, CSF1R, SOX6, SOAT1, ANXA5, PDPN, ARHGAP9, RHBDF2, RUNX2, IKBIP, ELL2, SCYL2, GNB4, EXT2, SLCO1A2, LMNB1, SLITRK2, ST6GAL1, RELA, LIMS1, IL4R, ITGA10, OXNAD1, NLRC5, DPY19L1, ATP11B, ELOVL1, CORO1C, MBNL1, MYL12A, STAB1, PPL, ATP8B4, IRAK2, MSN, SLC11A1, CD2AP, SLC6A1, SP100, PARP9, GABBR1, PLEKHH1, DHRS3, SKAP2, RB1, ARID5A, UHMK1, ANXA2, TGFBR2, CFI, OSMR, RASD1, GPR4, GPNMB, GASK1B, HNRNPF, BTD, CDYL, GORASP1, CALCOCO2, DENND5A, LBR, MYOM1, CYTH4, SEMA3F, FLNC, SERINC5, MLKL, IFT43, KLF6, LIG3, LCP1, DYNLT3, FGF5, RCOR1, P2RY1, GRAMD4, TMEM218, PML, PTGFRN, IFITM3, IL1R1, SPP1, CTSS, PPP1R18, ZFP14, PLXNB3, ARHGAP18, CDKN1A, TMTC1, PRKX, COL4A5, FRMD6, LTBR, IPO13, BRD4, TMEM176B, PCBP4, PRR5, NIBAN1, C1orf162, ROGDI, ANXA1, ALAD, KHDRBS3, ETNK1, PTBP1, NFATC2, TRIO, NUP155, LIMK2, PICALM, ABTB1, DHTKD1, RACK1, LANCL2, SUSD6, ENKD1, POFUT3, AFF3, NTAN1, TNFRSF10B, LYN, SIX4, EFCAB11, HAP1, LGALS8, SIPA1, RALGPS2, TXNRD2, RPS6, CCNB1IP1, RAB8B, NLGN3, SCN7A, SMARCD1, STK10, VMP1, CD93, ZFHX4, KIF2A, NPC2, BCL2L13, LCP2, MAFF, ELAPOR2, PLA2G4A, SNTB2, KCNE4, EIF2S2, SAMTOR, CIITA, SPG21, MYOF, MTHFD2, NFKBIA, ATP10B, NFIL3, AEN, CCDC92, TRMT2A, YBX1, CCDC97, CABYR, ARFGAP3, LPCAT2, RPS6KA1, LLGL1, RNF170, PIGQ, OLIG1, C3, RGS9, CNTN2, CTSC, SHMT2, SORCS2, PLIN2, SLC16A9, KIF11, CTSZ, ZNF512B, B2M, INTS6L, GTF2H3, SIGLEC10, TJAP1, SH2B1, CD4, FOLH1, TRIM47, PIK3R3, FGL2, CD164, GCLM, TSPAN14, COTL1, CLDN5, GAMT, SLC43A3, IBA57, SLC24A3, XRN1, NAPG, SHC1, MARCHF4, FGFR2, PCNP, IL13RA1, ARHGEF28, TFEC, IKZF1, ZBTB1, ZNF460, CTSB, ELF1, ZNF214, IFIH1, FOSL2, FCGR2A, APOL6, NAA40, LMNA, EGLN3, SMYD2, GLRX, ACSL1, COG4, MAPKAPK2, PABPC1, FHDC1, TEX261, IFNGR2, UNK, TRPC3, LRRC51, CD53, MMP14, MYH9, FEZ1, PPTC7, TLE3, HEPACAM, TNIP2, PFKFB3, TARS1, SLC6A15, KIRREL3, NEXN, TOP2B, MKX, TBXAS1, ARHGAP45, CCDC152, PIM3, PTPRC, CA13, PIM1, OBSL1, AZIN2, KIAA0040, ANGPTL4, PGAP3, NAP1L1, ANKRD24, ZKSCAN1, ALAS1, ZNF641, RAB39A, TBC1D22B, IRF1, TNFSF13B, HSPD1, SMIM7, IMPA1, NPAS3, CNN3, KLHL26, SACS, HIPK3, G3BP1, SLC2A3, CCNL1, FAAP100, PELI1, C1orf52, DOCK2, PARP14, EYA4, SLC16A3, HIP1R, CD44, BRD3, ITM2B, SLC39A14, GCDH, CHST1, PRXL2C, TET1, ITGB2, MGAT4A, ERO1A, SERPINB9, CCDC69, CPVL, CASP4, SLC25A33, ADGRG1, AFAP1L1, MEIS1, ZDHHC9, CBX7, MNDA, JAK2, IRS2, CD163, SMC5, OPRM1, DTD2, KIAA1586, HTR2C, PUF60, IFT88, PLRG1, ANGPT2, LARP4, CSF3R, S100A6, SLC35G2, CXCL16, NFIX, WIPF3, RTL5, IFI16, ST6GAL2, LAP3, SARM1, CARF, CEMIP2, KLHL29, ZNF287, CLIP1, SUMF1, BBS4, BCL9, FSD1L, ZNF462, KCTD13, R3HCC1, PRTFDC1, PSKH1, SMARCA1, EIF4G1, UHRF2, TRAM1, AMOTL2, D2HGDH, RPAP3, FAM20C, TLCD5, YBEY, TGFBR1, FNBP1, NINJ1, KLHL7, DBI, IFT80, RAP1A, PPP3CC, RC3H1, PLXDC2, FBXO31, RHOBTB2, UPRT, LIN52, UBE2W, PACSIN2, GBP1, PPP1R14A, HAVCR2, INTS1, PTPN2, STARD10, TFPI, CISD1, FKBP5, MAP3K8, ZNF282, PXDC1, CCDC62, BACE2, BTG1, TKT, TMUB2, NAALADL2, ARVCF, MBD4, TCEAL1, SLC50A1, CEBPG, FAM229B, EXTL1, UFD1, NAA25, SAT1, ALDH3A2, ZNF544, GOLGA4, ARHGAP33, S100A10, TRIM5, CNKSR1, RANBP9, MANBA, HMGN3, PRMT2IP, LGALS9, NCK2, SEC24A, CYBB, GIMAP6, LHPP, HEMK2, ZC4H2, SLC44A2, CHUK, RUNX1, CDK19, C1S, LAPTM5, PID1, FCGR3A, HLA-B, RBMS1, TYRO3, FAM135B, ADGRL4, DAAM2, CLIC1, MYO1F, TCIRG1, SLC36A4, BCAP29, TRIB2, CD14, PIK3CG, TRIM59, SCRIB, KLHL27, CNP, XRCC1, FAM124A, ARHGDIB, HSBP1L1, APBB1IP, RELT, RNASET2, BBS7, SNCG, COMMD5, ZFYVE21, SPATA13, ANO6, DOCK8, SRD5A3, ECE2, SLC6A6, GMIP, CCT6A, SH3BGRL3, COPG2, NEFM, NEFH, CD58, PTPN6, ASTN1, DPF3, ARHGAP25, ENPP6, ATP13A4, RAB29, DOCK11, HIF1A, ZBTB11, C1QB, ATG4A, SLA, NCSTN, ITPR3, MS4A6A, WDFY4, TMEM235, CD163L1, COQ4, NABP1, IL17RA, ITPRIPL2, GPR37L1, FBXO5, TNFRSF1B, LYVE1, ECT2, DALRD3, ZBTB3, HCLS1, TJP1, HLA-DPB1, GADD45B, TAGLN2, FAXDC2, KLHL22, FAM222A, PPID, NECTIN1, ARHGEF3, SERPINB1, DDX21, VASP, CD63, ASPA, FHOD1, ERRFI1, HSPA4L, LACTB, CHST7, IFT27, TMED5, BCAN, ARPC1B, SLC39A1, NCKAP1L, SRGN, SPTSSA, NAGA, SYNPR, ARL5B, PATL1, USP15, CEP70, DSE, CRB1, ARSK, GNA15, PLAUR, GATAD2A, STAT3, ZNRF2, LDLR, IFITM2, ITGAM, SLC38A2, SNRNP48, NDRG2, NGLY1, RABL3, KCTD12, COPS2, KCTD9, ST3GAL1, WDR73, ZMAT1, KIF6, SLC2A4RG, YBX3, TIGAR, HLA-DRA, SAMD4A, ZNF521, RSPO3, MT2A, RNF149, CNTNAP4, HILPDA, WTAP, ZSCAN30, CABP7, SH3TC1, AGO1, PLCB2, ADARB2, IL10RA, ACSS1, GADD45A, PCDHGC4, TMSB10, SLCO4A1, TTYH1, CDK2, ARHGAP12, KCNA5, SIAH3, ZNF691, UBA3, POMGNT1, FGD2, TMIGD3, DENND2A, NUFIP2, OVCH1, RAB13, TPT1, TMED4, YPEL5, HDAC11, PRDM8, LARP1B, STX2, TLR1, LYPLA1, PPP4R2, TMF1, DHFR2, PHLPP1, PSMB8, CYP7B1, TMEM94, MAP2K3, SAMHD1, HCK, DOK3, SKIL, IGF2R, ZNF572, XPOT, PPOX, EFS, P4HTM, MYD88, GRM3, KNSTRN, ZNF135, RREB1, BMP7, LAMC1, PRKAG2, CNOT4, DCAF7, EHD4, CXCL12, HLA-A, ZNF738, CTSF, SDCBP, CYBA, EPHA7, CRYL1, CEBPB, PYGL, CENPF, CCDC186, TRIM22, CARD6, PAG1

Column: 13059_2020_1960_MOESM7_ESM.xlsx-UnmatchedvsControl_RNA-seq-Unnamed_5
Genes (773): SMYD2, RELA, IFNGR1, ZNF521, ALAS1, PCBP4, LACTB, UPRT, PID1, KNSTRN, CTSS, FYB1, SLC25A19, ZFP14, RASD1, CASP4, FNBP1, SEMA6A, ARHGEF3, RGS9, FAM20C, LTBR, PIM1, ARSK, DOCK8, SMARCD1, SDCBP, CCDC69, PRR5, DHTKD1, ZNF462, CD163L1, LIMS1, ZFHX4, LARP1B, CISD1, IL4R, TLCD5, PXDC1, GPR4, ANO6, ST6GAL2, ERRFI1, CNTN2, NFKBIA, CD44, PUF60, VPS13D, PHLPP1, SPG21, TYRO3, FAM222A, MYH9, PLRG1, CLIC1, MSN, SRGN, GADD45B, SNRNP27, MYOM1, WWC1, R3HCC1, SLC36A4, PLEKHG3, CD63, KCTD12, ZNF544, TSPAN14, FOSL2, EYA4, CXCL16, HNRNPLL, FCGBP, SLC44A2, NFIL3, KIF11, SLC27A1, MYL12A, ZMAT1, SCRIB, KLHL29, ZFYVE21, PXN, IFI16, TNFRSF1A, ANGPT2, PTGFRN, COPS2, MOB1A, ROGDI, DYNLT3, TXNRD2, HLA-DPB1, PPP1R18, PPP1R3B, SLC11A1, KLF6, ARHGAP45, KIF2A, TLE3, HMGN3, FOLH1, HTR2C, TIGAR, TBXAS1, RNASET2, RHBDF2, PAG1, SOAT1, TRMT2A, CNKSR1, APBB1IP, HIPK3, IRS2, PIK3AP1, FNDC5, IL1R1, XRCC1, VMP1, SIX4, YTHDF1, PPTC7, TMEM176B, TNFRSF10B, KCNA5, PTBP1, NFIX, CLIP1, GNG5, PCNT, DENND5A, CNN3, DPF3, HK2, PRDM8, TMEM218, VAV1, ECT2, SLC16A3, SLC48A1, RABL3, NAA40, NLRC5, BCL6, ALPK1, JMJD4, SALL2, NPC2, KIRREL3, CD2AP, OSMR, ADGRL4, ASTN1, SHC1, XPOT, MYOF, LHPP, TMEM235, PTPN2, SRD5A3, ARHGAP18, TMED5, KCTD13, CYP7B1, SLC43A3, GNB4, TFEC, TRIP10, ANXA2, FRMD6, RELT, NFKBIZ, HDAC11, SEMA3F, MAFF, NFATC2, CPVL, BAZ1A, SLC2A3, ZNF214, NEXN, KIAA1586, HAP1, NECTIN1, HSPD1, EPHA7, SIPA1, DAB2, TCEAL1, KLHL22, NEFM, TLR6, KRT222, SLCO4A1, RRP7A, FBXO5, TGFBR1, ALDH3A2, NLGN3, GPNMB, NCK2, FBXO31, ENKD1, CD74, TCIRG1, MANBA, COMMD5, SLA, YPEL5, ANGPTL4, TTYH1, ARHGAP9, MYO1F, MAPKAPK2, WTAP, CEP70, LANCL2, CTSZ, SLCO1A2, PLXNB3, PACSIN2, SAMD4A, CDK19, UFD1, CALCOCO2, CTSF, JAK2, CYBA, HLA-DPA1, SARM1, G3BP1, OXNAD1, LLGL1, SLITRK2, SLC38A2, SERINC5, CRYL1, CADPS2, IFITM2, SYNPR, HSBP1L1, USP15, FSD1L, IFT80, CYBB, DOCK11, ELK3, FUT8, BACE2, OLIG1, IL16, DCAF7, LRTOMT, FCGR2A, COLGALT1, PDPN, RANBP9, LGALS9, HLA-A, TJP1, FKBP5, CEMIP2, ARFGAP3, USP45, CTSC, MYD88, RAP1A, RAD23B, NINJ1, NIBAN1, IFNGR2, BCAP29, SAMTOR, ZNF641, CD14, INTS6L, PRTFDC1, CCDC97, ETNK1, LHFPL2, CD58, LIG3, TRIM5, SNRNP48, ATP13A4, MTHFD2, TENT4B, TMEM94, PTPRC, RSPO3, CCDC186, GLRX, SAT1, LAMC1, PLSCR1, ANKRD24, PIK3R3, IL17RA, GASK1B, GUCY1A2, RAB29, NUDCD1, UHRF2, YBX3, MARCKSL1, SMIM7, CDK2, P2RY1, SORCS2, ZDHHC9, HILPDA, PPP1R14A, SKAP2, IL6R, TKT, SERPINB1, WDFY4, MYO9A, JAK3, SPP1, AIMP1, ARHGAP25, PLAUR, C1orf162, LAP3, DRAM1, SIAH3, FGD2, IKBIP, MYC, BTD, SLC35G2, EHD4, KIAA0040, CHUK, DAAM2, SAMHD1, PGAP3, TGFB1, OBSL1, HLA-DRA, CEBPG, SNTB2, WIPF3, TNFRSF1B, CORO1C, ARHGAP33, TMED4, FAXDC2, GMIP, IRF1, NAPG, OVCH1, CARD6, DALRD3, TEX261, RUNX2, CTSB, CALU, PIGQ, WDR73, COTL1, ITM2B, GPRIN3, PLXDC2, NGLY1, MEIS1, ARID5A, SLC25A46, SHISA7, RAB39A, EXTL1, GRM3, YBX1, S100A10, SKIL, FHOD1, FEZ1, GBP1, GNA15, INTS1, COL4A5, VASP, TRPC3, IRAK2, ZNF287, CDKN1A, CD4, EFCAB11, SOX6, TPT1, RBMS1, MLKL, ABTB1, SLC25A33, NAMPT, IKZF1, SECISBP2L, IFITM3, GCDH, CCDC152, NUFIP2, TRIB2, DHRS3, S100A6, TMTC1, ARHGDIB, PPP3CC, CCNB1IP1, HEMK2, HLA-C, GIMAP4, ANXA5, GCLM, COG4, HAVCR2, C1orf52, SLC50A1, ARL5B, ARHGEF28, PSEN1, FGF5, PRXL2C, PCDHGC4, LARP4, MAP3K8, HLA-B, POMGNT1, F13A1, RCOR1, ALAD, SLC2A5, LIN52, HIF1A, ELOVL1, DPY19L1, TRIM22, SMTN, ITGA10, TAF1D, RAB8B, STAB1, COPG2, KIF6, CARF, TMSB10, XRN1, ECE2, SLC6A1, TRIM59, NUP155, D2HGDH, MNDA, GRAMD4, PYGL, SLC39A14, PRKX, ACSL1, ITGB2, CCDC39, SUMF1, SNCG, STX2, PTPN6, TNIP2, GATAD2A, ACSS1, CD53, KHDRBS3, NCKAP1L, ITPR3, FBXO15, PATL1, LYN, MT2A, TRIO, CD163, TMUB2, UNK, UHMK1, POLR2G, TJAP1, CHST7, ZC4H2, SACS, C1S, ARPC1B, HSPA4L, CNTNAP4, MBNL1, CHST1, ZNF282, CD164, GOLGA4, RHOBTB2, HELB, PPOX, SPATA13, DOCK2, KCNE4, FAM124A, STRIP1, SLC16A9, EFS, PCNP, CXCL12, TRIM38, NEFH, SEC14L5, CA13, MALT1, KCTD9, TRAM1, CCNL1, FLNC, MMD2, MLC1, HCK, SNORC, RPAP3, MMP14, IMPA1, ARVCF, TNPO1, HNRNPF, CSGALNACT2, LCP2, FAM135B, TMEM209, ST6GAL1, ZNF738, DOK3, AGO1, TTC33, CNOT4, AKAP13, ADARB2, AMOTL2, CSF1R, BIRC3, APOL6, LIMK2, CLDN5, ZNF517, STARD10, PABPC1, NCSTN, SERPINB9, ST3GAL1, SPON1, RGP1, ZBTB3, CIITA, ZBTB1, MGAT4A, ATP10B, HSPB1, SLC39A1, SLC2A4RG, PLA2G4A, ASPA, CUEDC1, SLC6A15, TAP1, TAGLN2, NTAN1, ANXA1, IL13RA1, SCARF1, ZBTB11, CBX7, ATP11B, LPCAT2, CSF3R, RNF149, PIK3CG, GIMAP6, MKX, PICALM, UBA3, IFT43, PSKH1, OPRM1, BBS7, RNF170, GORASP1, EGLN3, TFPI, CHST15, IFT27, IFIH1, ZNF572, HCLS1, RAB3IL1, PLEKHH1, CMTM3, HEPACAM, PLIN2, RB1, EFR3B, FAAP100, DBI, ZNF460, MAP2K3, BCL9, RALGPS2, RREB1, CYFIP1, DSE, CDYL, BMP7, CCDC92, IBA57, GAMT, GTF2H3, CAST, ZSCAN30, ERO1A, PARP14, ZNF135, SIGLEC10, ITGA8, PRMT2IP, CEBPB, SNAP23, SGPP2, CNP, ZNRF2, MICU3, BCAN, C1QB, LCP1, TOP2B, DDX21, GBP2, TMF1, FCGR3A, SP100, NAGA, SUSD6, LAPTM5, TARS1, YBEY, MBD4, LDLR, PPL, AFAP1L1, FGFR2, FGL2, SCYL2, RAB13, PELI1, TGFBR2, WNT5A, DHFR2, EIF4G1, TRIM47, FHDC1, LYPLA1, NPAS3, ARHGAP12, SHMT2, DTX3L, NANP, AFF3, RTL5, PPID, RC3H1, LYVE1, C3, PARP9, TBC1D22B, KLHL7, GABBR1, PRKAG2, ZKSCAN1, LRRFIP1, IPO13, ADORA3, ELF1, SH2B1, UBE2W, FAM229B, ZNF512B, STAT3, IL10RA, EMB, HNRNPU, NABP1, CD93, IGF2R, PIM3, LMNB1, KLHL26, CENPF, BBS4, SLC24A3, ADAM9, P4HTM, POFUT3, NAALADL2, SCN7A, EXT2, DENND2A, ADGRG1, SH3TC1, PLCB2, COQ4, ELAPOR2, BRD4, GRAMD1A, PFKFB3, LGALS8, HLA-DRB1, TNFSF13B, ACAN, ITPRIPL2, SMARCA1, LMNA, KLHL27, ZNF496, SEC24A, RPS6, PML, EIF2S2, MS4A6A, BRD3, PGD, CCDC62, GPR37L1, HIP1R, CHADL, CRB1, PSMB8, ZNF536, RACK1, ATG4A, ATP8B4, B2M, RUNX1, SOD2, CYTH4, SPTSSA, AEN, RPS6KA1, CABYR, CABP7, DTD2, CFI, ENPP6, REL, GADD45A, BTG1, SMC5, NAP1L1, BCL2L13, STK10, SH3BGRL3, ZNF691, CCT6A, TLR1, LBR, ELL2, SLC6A6, NBR1, RIN3, NAA25, PPP4R2, TET1, NDRG2, IFT88, ITGAM, CHI3L1
